Paper: PMC11927131
Gene lists read by software from the paper's tables and supplementary files (Rummagene). Names were converted to human gene symbols, whatever the organism studied; row order is not kept.

Column: 13024_2025_813_MOESM2_ESM.xlsx-S_Table_2_all_proteins-T_Genenames
Genes (1711): AAAS, AARS1, ABCA2, ABCD3, ABCF1, ABCF2, ABHD12, ABHD6, ABI1, ABI2, ABR, ACADVL, ACAT1, ACBD5, ACIN1, ACLY, ACO2, ACOT9, ACSL3, ACSL6, ACTA2, ACTB, ACTG1, ACTL6A, ACTN1, ACTN2, ACTN4, ACTR1A, ACTR2, ACTR3, ADAR, ADARB1, ADD1, ADD2, ADD3, ADNP, ADRM1, AGAP3, AGK, AGO1, AGO2, AGO3, AGPAT3, AGPAT4, AGRN, AHCTF1, AHNAK, AHSA1, AIMP1, AIMP2, AIP, AK1, AK4, AK5, AKAP8L, AKAP9, ALDH3A2, ALDH6A1, ALDOA, ALDOC, ALYREF, AMPH, ANK2, ANK3, ANKFY1, ANP32A, ANP32E, ANXA1, ANXA2, ANXA5, ANXA6, ANXA7, AOC3, AP1B1, AP1G1, AP1M1, AP2A1, AP2A2, AP2B1, AP2M1, AP2S1, AP3B2, AP3M2, AP3S1, APEX1, APOL2, APP, AQP4, AQR, ARCN1, ARF1, ARF4, ARF6, ARFGAP2, ARFGEF2, ARFGEF3, ARGLU1, ARHGAP1, ARHGAP26, ARHGEF2, ARHGEF7, ARID1A, ARID1B, ARL1, ARL2, ARL3, ARL8A, ARL8B, ARMC10, ARNT2, ARPC1A, ARPC2, ARPC3, ARPC4, ARPC5L, ASH2L, ASPH, ATAD3A, ATG3, ATIC, ATL1, ATP1A1, ATP1A2, ATP1A3, ATP1B1, ATP1B2, ATP2A2, ATP2B1, ATP2B2, ATP2B4, ATP5F1A, ATP5F1B, ATP5F1C, ATP5F1D, ATP5ME, ATP5MF-PTCD1, ATP5MG, ATP5MK, ATP5PB, ATP5PD, ATP5PO, ATP6AP1, ATP6AP2, ATP6V0A1, ATP6V0C, ATP6V0D1, ATP6V1A, ATP6V1B2, ATP6V1C1, ATP6V1D, ATP6V1E1, ATP6V1G2, ATP6V1H, AUH, BAG5, BAG6, BAIAP2, BASP1, BAZ1B, BCAM, BCAN, BCAP29, BCAP31, BCLAF1, BMS1, BOP1, BRD4, BRI3BP, BRIX1, BSCL2, BUD31, C1QBP, C1QC, CACYBP, CADM3, CADPS, CALD1, CALM3, CALR, CALU, CAMK1, CAMK1D, CAMK2A, CAMK2B, CAMK2D, CAMK2G, CAMK4, CAMKK2, CAMKV, CAND2, CANX, CAP1, CAP2, CAPN1, CAPNS1, CAPRIN1, CAPZA1, CAPZA2, CAPZB, CAV1, CAVIN1, CBR1, CBR3, CBX1, CBX3, CBX5, CCAR1, CCAR2, CCDC124, CCDC47, CCT2, CCT3, CCT4, CCT5, CCT6A, CCT7, CCT8, CD2BP2, CD47, CD9, CDC37, CDC42, CDC42BPB, CDC5L, CDC73, CDIPT, CDK11B, CDK18, CDK5, CDK5RAP3, CDK9, CDS2, CELF1, CELF2, CELF4, CEND1, CERS2, CETN2, CFL1, CHAMP1, CHCHD3, CHD2, CHD4, CHD5, CHERP, CHID1, CHTOP, CIRBP, CISD1, CISD2, CKAP4, CKAP5, CKB, CKMT1B, CLASP2, CLDN11, CLIP2, CLPB, CLPTM1, CLTA, CLTB, CLTC, CLU, CMAS, CMPK1, CMTR1, CNDP2, CNN1, CNP, CNPY2, CNRIP1, CNTN1, CNTNAP1, COASY, COIL, COL12A1, COL14A1, COL18A1, COL1A1, COL1A2, COL3A1, COL4A1, COL4A2, COL6A1, COL6A2, COL6A3, COPA, COPB1, COPB2, COPE, COPG1, COPS2, COPS3, CORO1A, CORO1C, CORO2B, CORO7-PAM16, COX4I1, COX5A, COX5B, COX6C, COX7A2, COXFA4, CPEB3, CPEB4, CPNE3, CPNE6, CPSF1, CPSF2, CPSF3, CPSF6, CPSF7, CRAT, CRIP2, CRMP1, CRNKL1, CRYAB, CRYM, CSDE1, CSE1L, CSNK1A1, CSNK1D, CSNK2A1, CSNK2A2, CSNK2B, CSRP1, CST3, CSTF3, CTBP1, CTCF, CTNNA2, CTNNB1, CTNNBL1, CTNND1, CTR9, CTSD, CTTN, CUL9, CWF19L1, CYB5B, CYB5R3, CYC1, CYFIP1, CYFIP2, CYRIA, DAD1, DARS1, DAZAP1, DBN1, DBNL, DBT, DCAF1, DCAKD, DCLK1, DCLK2, DCTN1, DCTN2, DCTN4, DDB1, DDOST, DDRGK1, DDX1, DDX17, DDX18, DDX19A, DDX21, DDX23, DDX24, DDX39A, DDX39B, DDX41, DDX42, DDX46, DDX47, DDX5, DDX50, DDX6, DECR1, DEK, DES, DHX15, DHX16, DHX30, DHX38, DHX9, DIP2B, DIRAS1, DIS3, DKC1, DLAT, DLD, DLG4, DLST, DMAP1, DNAJA1, DNAJA2, DNAJA4, DNAJB1, DNAJB11, DNAJB2, DNAJB6, DNAJC11, DNAJC3, DNAJC5, DNAJC8, DNM1L, DNM2, DNM3, DNTTIP2, DPM1, DPP6, DPY19L1, DPYSL2, DPYSL3, DPYSL4, DRAP1, DRG1, DSTN, DTD1, DTNA, DUSP3, DYNC1H1, DYNC1I2, DYNC1LI1, DYNC1LI2, DYNLL1, DYNLRB1, ECPAS, EEF1A1, EEF1A2, EEF1B2, EEF1D, EEF1E1, EEF1G, EEF2, EFTUD2, EHD2, EHD3, EIF1, EIF1AX, EIF2AK2, EIF2B2, EIF2B4, EIF2S1, EIF2S2, EIF2S3, EIF3A, EIF3B, EIF3C, EIF3E, EIF3F, EIF3I, EIF3K, EIF3L, EIF3M, EIF4A1, EIF4A2, EIF4A3, EIF4E, EIF4G2, EIF4H, EIF5, EIF5A, EIF6, EIPR1, ELAVL1, ELAVL2, ELAVL3, ELAVL4, ELMO1, ELOB, ELOC, EMC1, EMC2, EMC3, EMC7, EMC8, EMD, EMILIN1, ENC1, ENDOD1, ENO1, ENO2, EP400, EPB41, EPB41L1, EPB41L2, EPB41L3, EPM2AIP1, EPRS1, ERCC2, ERCC3, ERGIC1, ERH, ERLEC1, ERMN, ERMP1, ERP44, ESYT1, ETF1, ETNPPL, EWSR1, EXOC2, EXOC4, EZR, FAF2, FAM120A, FAM120B, FAM120C, FAM169A, FAM50A, FARP1, FARSA, FARSB, FASN, FAU, FBL, FBXO2, FEN1, FGA, FGB, FGF12, FGG, FHL1, FIBP, FIP1L1, FIS1, FKBP3, FKBP8, FLNA, FLOT2, FMR1, FN1, FN3K, FRRS1L, FSCN1, FSD1, FTH1, FTL, FTSJ3, FUBP1, FUBP3, FUS, FXR1, FXR2, FYTTD1, G3BP1, G3BP2, GABARAPL2, GABPA, GALK1, GANAB, GAP43, GAPDH, GAR1, GATAD2B, GBE1, GCLM, GCN1, GDAP1, GDAP1L1, GDI1, GET3, GFAP, GIPC1, GIT1, GJA1, GLG1, GLS, GLUD1, GLUL, GLYR1, GNA11, GNAI1, GNAI2, GNAO1, GNAQ, GNAS, GNB1, GNB2, GNL1, GNL3, GOLGA2, GOT2, GPAA1, GPI, GPM6A, GPX4, GRIA2, GRIPAP1, GSK3A, GSK3B, GSPT1, GSTM3, GTF2H1, GTF2I, GTF3C1, GTF3C3, GTF3C4, GTF3C5, GTPBP1, GTPBP4, GUK1, GYS1, H1-0, H1-10, H1-2, H1-4, H1-5, H2AC19, H2AC21, H2AC6, H2AX, H2AZ2, H2BC17, H2BC9, H3-3B, H3-7, H4C16, HACD3, HADHA, HADHB, HAPLN2, HBA2, HBB, HCFC1, HDAC2, HDGFL2, HDGFL3, HDLBP, HEATR1, HK1, HMG20A, HMGA1, HMGB1, HMGB2, HMGN3, HMOX2, HNRNPA0, HNRNPA1, HNRNPA2B1, HNRNPA3, HNRNPAB, HNRNPD, HNRNPF, HNRNPH1, HNRNPH2, HNRNPH3, HNRNPL, HNRNPLL, HNRNPR, HNRNPU, HNRNPUL1, HNRNPUL2, HP1BP3, HPCAL4, HPF1, HSD17B12, HSD17B4, HSP90AA1, HSP90AB1, HSP90B1, HSPA1B, HSPA2, HSPA4L, HSPA5, HSPA6, HSPA8, HSPA9, HSPB1, HSPD1, HSPE1, HSPG2, HSPH1, HTRA1, HUWE1, HYOU1, IARS1, IARS2, IDH2, IDH3A, IDH3B, IDH3G, IFI16, IGSF8, IK, ILF2, ILF3, ILK, IMMT, IMPDH2, INA, INF2, INTS3, IPO5, IPO7, IQSEC1, ITGB1, ITPR1, IWS1, KARS1, KAT7, KATNAL2, KBTBD11, KCNAB2, KDM3B, KHDRBS1, KHDRBS2, KHSRP, KIAA0513, KIF21A, KIF2A, KIF3A, KIF5C, KMT2A, KPNA1, KPNA3, KPNB1, KRAS, KRI1, KTN1, LAMA2, LAMB2, LAMC1, LANCL2, LARP1, LARP7, LARS1, LAS1L, LASP1, LBR, LDHB, LEMD2, LEMD3, LEO1, LETM1, LGALS1, LGALS3BP, LGI1, LGI3, LIG3, LIPE, LLGL1, LMAN1, LMAN2, LMNB1, LMNB2, LONP1, LRPAP1, LRPPRC, LRRC41, LRRC47, LRRC59, LRWD1, LSM14B, LSM8, LUC7L, LUC7L2, LUC7L3, MACF1, MACROH2A2, MAD1L1, MAG, MAGOHB, MAOA, MAOB, MAP1A, MAP1B, MAP1LC3A, MAP1S, MAP2, MAP2K1, MAP2K2, MAP2K4, MAP4, MAP6, MAP7D1, MAPK1, MAPK10, MAPK3, MAPRE1, MAPRE2, MAPRE3, MAPT, MARS1, MAT2A, MATR3, MBNL2, MBOAT7, MBP, MCTS1, MDH1, MDH2, MDN1, MEF2C, MEN1, MFAP1, MFF, MGST3, MIA3, MINK1, MLEC, MLF2, MLH1, MMGT1, MNDA, MOG, MOGS, MORC3, MPHOSPH10, MRE11, MRTO4, MSH2, MSH6, MSI2, MT-ATP6, MT-CO2, MTA1, MTCH1, MTCH2, MTDH, MTHFD1, MTREX, MTX2, MYBBP1A, MYEF2, MYH10, MYH11, MYH14, MYH9, MYL1, MYL12A, MYL6, MYL9, MYLK, MYO5A, MYPN, NACC1, NAGK, NAMPT, NAP1L1, NAP1L4, NAPA, NAPB, NAPG, NAT10, NBEA, NCAM1, NCAN, NCBP1, NCBP2, NCDN, NCKAP1, NCKIPSD, NCLN, NCOA5, NDRG2, NDUFA10, NDUFA12, NDUFA13, NDUFA5, NDUFA6, NDUFA7, NDUFA8, NDUFA9, NDUFB10, NDUFB3, NDUFS1, NDUFS4, NDUFS5, NDUFS6, NDUFS7, NDUFS8, NDUFV1, NDUFV2, NEBL, NECAP1, NEFH, NEFL, NEFM, NELFB, NELFCD, NEMF, NFASC, NFIA, NFIB, NFIX, NFS1, NGEF, NID1, NID2, NIFK, NIPBL, NIPSNAP1, NIPSNAP2, NKRF, NME1-NME2, NNT, NOC2L, NOL9, NOLC1, NOMO1, NONO, NOP10, NOP2, NOP58, NOP9, NOSIP, NOVA1, NOVA2, NPM1, NPTN, NPTX1, NR3C1, NRF1, NSF, NSFL1C, NSUN2, NUCKS1, NUCLEOLIN, NUDCD1, NUDT16L1, NUMA1, NUMBL, NUP107, NUP133, NUP153, NUP155, NUP160, NUP188, NUP205, NUP210, NUP214, NUP35, NUP37, NUP43, NUP54, NUP58, NUP62, NUP85, NUP88, NUP93, NUP98, OCIAD1, OGDH, OGDHL, OGFR, OGN, OLA1, OMG, OPA1, OPCML, ORC3, OSBPL8, OSTF1, OTUB1, OXCT1, OXSR1, PA2G4, PABPC1, PABPC4, PABPN1, PACS1, PACSIN1, PACSIN2, PADI2, PAF1, PAFAH1B1, PALS2, PARN, PARP1, PAXBP1, PBRM1, PBXIP1, PC, PCBP1, PCBP2, PCIF1, PCMT1, PCNA, PCSK1N, PCYT1A, PDCD11, PDCD6, PDE1B, PDHA1, PDHB, PDHX, PDIA3, PDIA6, PDLIM5, PDLIM7, PDS5A, PDS5B, PEBP1, PELP1, PES1, PEX5L, PFKFB2, PFKL, PFKM, PFKP, PFN2, PGAM1, PGAP1, PGK1, PHB1, PHB2, PHC2, PHF14, PHF24, PHF6, PHIP, PHYHIP, PHYHIPL, PIGK, PIGS, PIGT, PIGU, PIN1, PIP4K2A, PIP4K2B, PIP4K2C, PKM, PLCB1, PLEC, PLP1, PLRG1, PML, PMP2, PMVK, PNKP, PNMA1, PNMA2, PNMA8A, PNMA8B, PNN, PNPLA6, POGZ, POLR2A, POLR2B, POLR2C, POLR2E, POLR2H, POMGNT2, PON2, POR, PPIA, PPIB, PPIE, PPIG, PPIH, PPIL1, PPIL4, PPME1, PPP1CA, PPP1CB, PPP1CC, PPP1R8, PPP2CB, PPP2R1A, PPP2R2A, PPP2R5D, PPP3CA, PPP3R1, PPP4R3A, PPT1, PQBP1, PRDX1, PRDX2, PRDX3, PRDX5, PREB, PRELP, PRKACB, PRKAG1, PRKAR1A, PRKAR1B, PRKAR2B, PRKCA, PRKCB, PRKCE, PRKCG, PRKDC, PRMT1, PRNP, PRP4K, PRPF19, PRPF3, PRPF31, PRPF38A, PRPF39, PRPF4, PRPF40A, PRPF6, PRPF8, PRPS1, PRRT2, PRXL2A, PSAP, PSD3, PSIP1, PSMA5, PSMA6, PSMC1, PSMC2, PSMC3, PSMC4, PSMC5, PSMC6, PSMD1, PSMD10, PSMD13, PSMD14, PSMD2, PSMD4, PSMD5, PSMD6, PSMD7, PSMD8, PSMD9, PSPC1, PTBP1, PTBP2, PTDSS1, PTGDS, PTGES3, PTK2B, PTPRZ1, PUF60, PUM1, PUM2, PURA, PURB, PWP2, PYGB, PYGM, QARS1, QDPR, QKI, QRICH1, RAB10, RAB14, RAB1B, RAB2A, RAB3A, RAB3D, RAB5B, RAB5C, RAB6A, RAB7A, RABL3, RAC1, RACK1, RAD23B, RAD50, RAE1, RALA, RALY, RALYL, RAN, RANBP1, RANBP2, RANBP9, RANGAP1, RAP1A, RAP1GDS1, RARS1, RAVER1, RBBP4, RBBP7, RBFOX1, RBFOX3, RBM10, RBM12B, RBM14, RBM15, RBM15B, RBM17, RBM22, RBM25, RBM26, RBM3, RBM39, RBM4, RBM4B, RBM5, RBM8A, RBMX, RBMXL1, RCC1, RCN2, RDH11, RER1, RFC1, RFC3, RFC4, RHEB, RHOT1, RIF1, RING1, RIOX1, RNF170, RNF2, RNF20, RNF40, RNGTT, RNH1, RNPS1, RPA1, RPA2, RPH3A, RPL10, RPL10A, RPL11, RPL12, RPL13, RPL13A, RPL14, RPL15, RPL17, RPL18, RPL18A, RPL19, RPL21, RPL22, RPL23, RPL23A, RPL24, RPL26, RPL27, RPL27A, RPL28, RPL29, RPL3, RPL30, RPL31, RPL32, RPL34, RPL35, RPL35A, RPL36, RPL36AL, RPL37A, RPL38, RPL4, RPL5, RPL6, RPL7, RPL7A, RPL8, RPLP0, RPLP2, RPN1, RPN2, RPRD1A, RPRD1B, RPS10, RPS12, RPS13, RPS14, RPS15, RPS15A, RPS16, RPS17, RPS18, RPS19, RPS2, RPS20, RPS21, RPS23, RPS24, RPS25, RPS26, RPS27, RPS27A, RPS28, RPS3, RPS3A, RPS4X, RPS5, RPS6, RPS6KA2, RPS7, RPS8, RPS9, RPSA, RRAGA, RRAGC, RRAS, RRP1, RRP12, RSF1, RSL1D1, RSRC2, RTCA, RTCB, RTF2, RTN1, RTN3, RTN4, RTRAF, RUFY3, RUVBL1, RUVBL2, RXRB, S100A1, S100A13, S100A4, S100A8, S100B, SACM1L, SAE1, SAFB, SAFB2, SAMHD1, SAMM50, SAR1A, SART3, SATB1, SBDS, SCAF1, SCAF4, SCAI, SCD5, SCFD1, SCRN1, SDF2, SDHA, SDHB, SEC13, SEC23A, SEC24B, SEC24C, SEC31A, SEC61A2, SEC61B, SEH1L, SEL1L, SELENOH, SENP3, SEPTIN11, SEPTIN2, SEPTIN3, SEPTIN4, SEPTIN5, SEPTIN6, SEPTIN7, SEPTIN8, SEPTIN9, SERBP1, SERPINA3, SET, SF1, SF3A1, SF3A2, SF3A3, SF3B2, SF3B3, SF3B4, SF3B6, SFPQ, SFXN1, SFXN3, SH3GL2, SH3GL3, SH3GLB2, SIN3A, SIRPA, SIRT2, SKIC8, SKP1, SLC12A5, SLC17A7, SLC1A2, SLC1A3, SLC25A1, SLC25A11, SLC25A13, SLC25A22, SLC25A3, SLC25A4, SLC25A5, SLC25A6, SLC2A1, SLC3A2, SLC4A10, SLC4A1AP, SLC6A1, SLC8A2, SLTM, SMAP2, SMARCA2, SMARCA4, SMARCB1, SMARCC2, SMARCD1, SMARCD3, SMARCE1, SMC1A, SMC3, SMPD4, SMU1, SNAP25, SNAP91, SNCA, SNCB, SND1, SNRNP40, SNRNP70, SNRPA, SNRPA1, SNRPB, SNRPD1, SNRPD2, SNRPD3, SNRPE, SNRPF, SNTA1, SNU13, SNW1, SNX1, SNX27, SNX3, SON, SORBS1, SORBS2, SORT1, SOX10, SPARCL1, SPCS1, SPCS2, SPCS3, SPIN1, SPTAN1, SPTBN1, SPTBN2, SRI, SRP14, SRP54, SRP68, SRP9, SRPK2, SRRM1, SRRM2, SRRT, SRSF1, SRSF10, SRSF11, SRSF2, SRSF3, SRSF4, SRSF5, SRSF6, SRSF7, SRSF9, SSB, SSBP1, SSR1, SSR4, SSRP1, STAG1, STAG2, STAT1, STAT3, STAT5B, STAU1, STIM1, STK39, STOM, STRAP, STRBP, STT3A, STT3B, STUB1, STX1A, STX1B, STXBP1, STXBP6, SUB1, SUCLA2, SUCLG1, SUGP2, SUGT1, SUMO1, SUMO4, SUN2, SUPT16H, SUPT5H, SUPT6H, SV2A, SV2B, SYMPK, SYN1, SYN2, SYNCRIP, SYNE1, SYNGR3, SYNJ1, SYP, SYT1, SYVN1, TAF15, TAGLN3, TARDBP, TARS1, TASOR, TBC1D17, TBCB, TBCD, TBL1XR1, TBL2, TBL3, TBR1, TCF25, TCOF1, TCP1, TECR, TERF2, TERF2IP, TEX10, TF, TFAM, TFIP11, TGM2, THEM6, THOC1, THOC2, THOC5, THRAP3, THY1, TIAL1, TIMM50, TINAGL1, TJP1, TJP2, TKT, TLN1, TLN2, TM9SF2, TM9SF4, TMCO1, TMED10, TMED2, TMED4, TMED7, TMED9, TMEM109, TMEM201, TMEM205, TMEM209, TMEM33, TMEM35A, TMEM38A, TMEM43, TMOD2, TMPO, TMX3, TMX4, TNPO1, TNPO2, TNPO3, TNR, TNS1, TOLLIP, TOP1, TOP2B, TOR1AIP1, TP53BP1, TPI1, TPM1, TPM3, TPP1, TPR, TPT1, TRA2A, TRA2B, TRIM2, TRIM28, TRIM3, TRIM33, TRIP12, TRRAP, TSLIG3A, TSLIG3B, TSPYL1, TTLL12, TUBA1A, TUBA1B, TUBA4A, TUBA8, TUBB, TUBB2A, TUBB2B, TUBB3, TUBB4A, TUBB4B, TUBB6, TUBB8, TUFM, TWF2, TXNDC5, TXNL1, U2AF1, U2AF2, UBA1, UBA2, UBA5, UBAP2L, UBE2N, UBE3A, UBE4A, UBLCP1, UBQLN1, UBQLN2, UBR5, UBTF, UBXN6, UCHL1, UCHL5, UFL1, UGT8, UPF1, UQCRB, UQCRC1, UQCRC2, UQCRFS1, USP10, USP11, USP14, USP39, USP48, USP5, USP7, USP9X, UTP18, VAMP2, VAPA, VAPB, VARS1, VCAN, VCL, VCP, VDAC1, VDAC2, VDAC3, VIM, VPS26A, VPS26B, VPS29, VPS35, VPS4A, VSNL1, VTA1, VTN, VWA1, WASF1, WBP11, WDR12, WDR13, WDR18, WDR26, WDR3, WDR36, WDR37, WDR43, WDR47, WDR48, WDR5, WDR82, WFS1, WRNIP1, WTAP, XAB2, XPC, XRCC1, XRCC5, XRCC6, YARS1, YBX1, YLPM1, YTHDC1, YTHDF2, YWHAB, YWHAE, YWHAG, YWHAH, YWHAQ, YWHAZ, YY1, ZBTB20, ZC3H14, ZC3H18, ZC3H4, ZCCHC17, ZFP91, ZFR, ZMAT2, ZMPSTE24, ZMYM2, ZMYM4, ZMYND11, ZMYND8, ZNF24, ZNF326, ZNF384, ZNF483, ZNF512, ZNF638, ZNF687, ZSCAN18

Column: 13024_2025_813_MOESM2_ESM.xlsx-S_Table_6_DDR_funct-Gene_symbol
Genes (30): APEX1, CBR1, CDC5L, CTCF, DDX1, EIF3E, FEN1, HDGFL2, HPF1, MAPK3, PCNA, PDIA3, PFN1, PPP1CC, PRDX5, PSMC6, PSMD14, PSMD6, RNF20, RNF40, RPA1, SART3, SMARCD1, SND1, TCOF1, TERF2IP, UBA1, USP14, XRCC5, XRCC6
